Paper: PMC6101942 (part 4 of 4)
Gene lists read by software from the paper's tables and supplementary files (Rummagene). Names were converted to human gene symbols, whatever the organism studied; row order is not kept.

Column: elife-35786-supp4.xlsx-ANC_D6_vs_D3_ANC-up-Unnamed_0
Genes (85): A2M, ABCA5, ADAM12, ALX1, ARRB1, ARRDC4, ATP1B2, ATRNL1, BCHE, BGN, CAMK2N1, CDKN1A, CLIP4, COL11A2, COL9A1, CTSB, CYRIA, DOCK10, DUSP4, DUSP6, EDA2R, EDNRA, ELK3, ERBB3, ETV5, EYA1, FGD5, GALNT14, GFRA1, GFRA2, GFRA3, GMFG, GSN, ITPRID2, KANK4, KDELR3, KRTAP21-1, LAMB1, LAPTM5, LBH, LETMD1, LPAR6, LPL, LRCH1, LSAMP, MAML2, MEF2C, MMP17, MMP2, NGFR, NID1, NID2, NPR3, NR2F1, NR2F2, NR4A1, OSBPL10, OVGP1, PADI2, PLEKHH1, PZP, RFTN2, RGS10, RGS16, RHOJ, RIPOR1, RNF24, ROPN1B, RXRG, SERPINB9, SMOC1, SNAI1, SOX10, SP110, SPATA31C1, SPATA31C2, SPON1, SPRY2, SULF1, TRIL, TRPV4, TXNIP, UNC5C, VLDLR, ZBTB16

Column: elife-35786-supp4.xlsx-ANC_D6_vs_D3_ANC-down-Unnamed_0
Genes (86): ACTC1, AKAP12, ALPL, ANOS1, ANXA1, ANXA3, ARL4C, BMP2, BMPER, C8orf34, CACNG3, CAPN6, CD9, CDH23, CDH9, CHRNB4, CLDN6, CNTN2, CNTNAP2, CREB5, CTSV, CXADR, DAAM1, DAZL, DLK1, DMBX1, DMKN, DPYSL5, EGLN3, EPHA4, FST, GABRB3, GLDC, GPX3, GREM1, GRIN2B, KDR, KRT19, LCTL, LGI1, LHX5, LIPG, LIX1, LMO1, LRRTM1, LSR, MAP2, MYL9, NCAN, NMNAT2, NPY, NRIP3, NRXN3, OLFM3, OTX2, PALLD, PAMR1, PAX2, PAX7, PCDH1, PIPOX, PODXL, PROM1, RGS5, SEMA3A, SEMA5B, SEZ6, SHISA2, SLC7A11, SLC7A3, SLC7A8, SORBS2, TAGLN, TEK, TENM4, TNC, TPBG, TRPM3, TSPAN2, TTC29, VAT1L, VSNL1, WNT4, ZFHX4, ZIC3, ZIC5

Column: elife-35786-supp4.xlsx-NMP-NC_D6_vs_D3_ANC-up-Unnamed_0
Genes (81): ABCG2, ADAM12, AFF3, ASXL3, ATRNL1, BCHE, BGN, CAMKV, CCDC3, CCDC92, CDX2, CHMP3, CNTN4, COL11A2, CPE, CST3, DAAM2, DUSP6, ERBB3, EYA1, GDF10, GFRA1, GFRA2, GFRA3, GRID2, GSTM3, GUCY1A1, HHIP, HOXA1, HOXA2, HOXA5, HOXA7, HOXB1, HOXB2, HOXB6, HOXB7, HOXB8, HOXB9, HOXC8, HOXC9, HOXD4, IGFBP3, INSC, ITGA8, LPAR6, MEF2C, MGLL, MITF, MLLT3, MMP2, MOXD1, MPZ, NDNF, NDP, NID1, NPR3, NR2F1, NR2F2, OSBPL10, PDGFC, PIK3R1, PRICKLE1, RASL11B, RBMS3, SCRG1, SEMA3C, SERPINB9, SKAP2, SLIT2, SMYD2, SNAP25, SOX10, SPON1, TAGLN3, TBX2, TRMT9B, TSHZ2, UNC5C, WNT5A, ZNF503, ZNF804A

Column: elife-35786-supp4.xlsx-NMP-NC_D6_vs_D3_ANC-down-Unnamed_0
Genes (88): ACTC1, ANXA1, ANXA3, ATP8A1, BMP2, BMPER, BST2, C8orf34, CACNG3, CAPN6, CD9, CDH1, CDH23, CDH9, CHRNA3, CHRNB4, CLDN6, CNTN2, CTSV, CYP2S1, DAZL, DLK1, DLX5, DMBX1, DMKN, EGLN3, EHD2, EPHA7, ESRP1, GLDC, GRIN2B, HAPLN1, IER3, IRS4, KDR, KRT19, LGI1, LHX5, LMO1, LRRC4C, LRRN3, LRRTM1, LSR, MAL2, MAP2, NBEA, NCAN, NMNAT2, NPY, NRIP3, OTX2, PAMR1, PAX2, PAX7, PCDH1, PIPOX, PKDCC, PLA2G7, PLAU, PLP2, PODXL, POU5F1, PRKCB, PRSS8, SCGB3A2, SEL1L3, SEMA5B, SEZ6, SHISA2, SLC7A8, SPRY4, SYT2, TEK, TFAP2A, TFPI, THBS1, TPBG, TTC29, TUNAR, USP44, VAT1L, VRTN, VSNL1, WNT1, WNT4, ZFHX4, ZFP42, ZIC3

Column: elife-35786-fig3-data1.xlsx-3G-Unnamed_1
Caption: Raw data for Figure 3
Genes (6): HOXB1, HOXB2, HOXB4, HOXB5, HOXC8, HOXC9

Column: elife-35786-fig3-data1.xlsx-3H-Unnamed_1
Caption: Raw data for Figure 3
Genes (7): DMBX1, ETS1, HES6, LHX5, OTX2, SOX8, TFAP2B
